Paper: PMC7205785 (part 4 of 4)
Source: Rummagene, which extracts columns of genes from supplementary tables. Genes are given as human symbols even where the study used another organism, and not in the table's order.

Column: JCMM-24-4981-s007.xlsx-down_siME_vs_siNC-Unnamed_7
Caption: the identified differential expressed genes and differentially methylated peaks had been listed in Tables **S6**  Table S6  Click here for additional data file
Genes (704): RSAD2, LAMP3, SLC38A4, GPR179, CDH13, MYRFL, ERO1B, CACNA1A, PIK3AP1, UBE2V1, ATP2B4, FLT4, PARPBP, SHOX2, CDKL5, VGF, ARRDC5, HCAR1, TRIM34, SOX9, RILPL1, SLC30A4, RASSF7, WRN, HIF3A, DHODH, CPEB1, MYOM1, PEX1, DUSP16, CPNE8, PRRT2, NKD1, NUDT7, GDPGP1, SSPN, HSH2D, IL1R1, IFI44L, RNF217, ZC3HAV1, STXBP3, FGF5, PPM1K, GRIN1, IFI44, FER, HOXD3, SLC38A10, XRN1, KIFAP3, KIAA1755, TRANK1, RUNX3, C3, ZNF816-ZNF321P, RXRG, DDX52, UBASH3A, COMMD6, SLC39A6, TCAF2, WDFY4, PLCE1, CASP10, ENKUR, ROCK2, RGPD1, CCDC68, TNFSF10, VSIG10L, TRIM25, ANO5, ISM1, ZNF366, PLA1A, HERC6, ABCA5, IFITM1, CMPK2, CCL4L1, ST6GALNAC2, SLFN12, SAMHD1, CXCL10, SPATA6L, OAS3, SIDT1, NEB, SPATS2L, PDZK1IP1, ACO1, JAK2, MAP4K4, SLC7A7, MAPK14, SHFL, ARL5B, GBP1, HLA-F, TBX15, CHRNA1, IL1A, ZFYVE26, IL15RA, TRIM38, LAP3, SOX5, CEP104, SCOC, DNAH5, HAP1, LIFR, RALB, SLC41A2, GARIN2, MON2, POLR2G, SLC35A2, MAP3K13, LZTS2, CFB, ELF1, LRCH2, PCDHB8, AP3B2, TESK2, MCTS1, GBP4, RRM2B, AQP3, FAAP20, OR52B6, TEX46, RAB3GAP2, USP28, SYF2, TXNL1, POU3F2, MDGA1, CAMK2D, CHCT1, FAM174B, SLC22A23, COL1A2, DHRS1, NXF1, OTUD4, GAREM1, BLZF1, GRB14, PARD3, CA8, SRGAP3, HELB, ZNFX1, TRIM39, SULT1C2, ZNF385A, PARP9, ARHGEF38, GBP3, TMEM132A, FST, NUDC, BATF2, CCL4, UBA7, ANKIB1, ADCY1, IRAK3, CD47, GREM1, STON1, PARP14, EIF2AK2, USO1, ARAP2, BST2, AIDA, ANKRD13C, PDE5A, BUD13, CKAP2, ENO4, GALNT16, DZIP3, SERPING1, STS, ZBTB20, PGAM4, KLHDC7B, WDR33, SEMA4D, RET, CDH20, ATF2, IRF7, SETD4, CD151, TRO, FZD5, WWC1, PRR20A, ACAP2, NCR3LG1, AZI2, DLL1, DNM3, ALDOC, BAG1, PLCB4, APOBEC3F, IL7, TNFAIP3, PDZK1, CPED1, PALLD, DOCK3, BTN3A3, STIMATE, LY6E, SCFD1, SMARCA1, CDKN2A, GLS, RAX, GLYAT, LCORL, C1QTNF1, FBXL22, GZF1, STAT1, ZC3H7A, NRK, ETV7, LMO4, USP49, CYB5D1, CCL5, RUBCN, PARP8, NFYC, DNAJB13, PAK1, RIC3, MET, TNFAIP8, DCTN6, CD68, DSP, ARHGAP12, ZNF687, ANKRD45, TXN, IFITM3, MAK, CXCL11, FCRLB, SAMD9, ITSN1, NEURL3, LRRFIP1, DUSP10, EPSTI1, TAOK3, ADAR, NDRG1, XIRP1, TCN1, INPP4B, CDKL3, MOB3C, FCHO2, KALRN, HERC5, SEPTIN4, NCEH1, C21orf91, CXCL9, BET1L, RIPK2, NIPAL3, NBPF3, ALPK1, MAP2, SLC8A2, MYD88, NBPF10, RABGAP1, BCL2, FGR, LMO2, CGREF1, PRX, EPHX1, AACS, SMG6, IFI6, ATP6V1H, PGA3, IFIH1, LIPA, TTC32, NMB, RGPD3, NLRC5, TMEM140, EAF2, G2E3, SYN3, TLDC2, SYT16, PPM1E, XXYLT1, TEX14, IL16, C1S, LRIG3, RBM24, CD69, NUAK2, USP47, NMI, LTB4R, PCDH11X, RIPK3, PDZD2, PTGR3, PLEKHA5, RBM43, CX3CL1, CORIN, ZNF202, TBC1D17, IFIT2, AKAP5, GOLGA6L1, BRIP1, FAM167A, XRCC1, SHISAL1, SLC16A10, UBE2D1, MAD2L1BP, LGALS9, GSN, KCNT2, HIPK3, APOL1, IFIT1B, IRF8, EPOR, IFIT5, FER1L6, LRP2BP, PRRG4, SP110, JHY, TBC1D1, EPM2AIP1, LBH, SERPINB9, PLEKHG4B, RIGI, GOLGA6L10, PDE10A, LHX1, TMEM168, GLS2, OSGIN2, SSTR2, CASP1, LIN54, ATR, OAS1, GBP5, ATP10A, MISO1, PPDPFL, BATF, TBL1XR1, CCL8, FAM120B, GIPC2, S1PR2, LRTM3, TMEFF2, SAMD13, ASB14, IRF4, LYPD4, PARP10, NHS, BEND6, CRLF3, SECTM1, PNPT1, PAX3, MEMO1, KCNJ4, OSCP1, GLT8D2, GLI3, DKK2, LRRC8E, MRFAP1, L2HGDH, IL1B, PRKACA, APOBEC3G, GGT7, HIVEP2, SLC25A28, GJD3, GOLGA4, KIF21B, MYB, TMPRSS2, SLC35B4, LRRC3, ZFHX4, POLA1, COL25A1, ARHGAP26, LRRN1, MX1, CADM1, WASHC2A, SF3B6, PHEX, CSF3, HOXD4, IRF1, COL1A1, IFITM2, PRDM15, IFIT1, SLC25A40, IL7R, CDK5RAP2, EHF, AGO4, MCTP2, CMYA5, TMEM229B, TRIM22, RABEP2, ST8SIA4, TMOD2, BMS1, PPM1B, NUB1, SLC16A12, CD83, CDCP1, CTSS, SLC15A3, FBN1, GDF1, AKT2, ACBD7, PRDX4, PKP2, GAS2L3, KPNA7, ASAH2B, SERPINB2, USP18, RNF213, TNFSF13B, CSAG3, HLA-B, MTRF1, PNPLA7, PBOV1, SUSD5, NF1, CYBC1, GDAP2, B2M, CYP2J2, CGNL1, RPGRIP1L, NBEAL1, SYNE1, JADE2, XYLB, EGFLAM, TRERF1, GBP7, TTC39A, GALNT11, MYO7A, MED13L, CEACAM1, FRS2, ZFHX2, OBSCN, CASZ1, SWI5, FYB1, PALS1, PTPRR, KLHL27, SLX4IP, RFTN2, MX2, UNC93B1, FBXW2, LOX, DHRSX, FHIP1A, GULP1, FITM1, SAA1, HLA-C, GON7, SLC2A12, SLC7A8, HHATL, PLAAT4, TTN, APOL2, APOL6, KAT2B, SKIDA1, PYCR3, FBXO39, NAGLU, PSEN1, CACNA1I, CR1L, MED6, HR, ARNT2, SBK1, TEX19, AKAP7, CFAP20DC, OSBPL9, SECISBP2L, POPDC2, C4orf33, DZIP1L, OR10V1, PSMB9, DTX3L, ABCC3, SLFN12L, RASSF10, LGALS3BP, RNF32, KCNH4, DDX60L, VAV3, ADGRF3, LDHAL6B, PPP2R3B, NKX3-1, SAMD9L, ZCCHC2, NLRC3, HACD1, HOXB4, ISG20, INSRR, MAP4K3, SSTR1, POU2F2, SPACA3, ACSL5, TRIM69, CYP21A2, USP15, TRIM21, VPS13C, STAT2, RABGAP1L, HK2, RAPSN, IFIT3, SOCS1, LIMD1, FAM3B, EIF2S3B, CD274, CREM, PINLYP, IFI27, RGPD4, LGALS8, GPHN, RANGAP1, NUDCD1, PLSCR1, ATP10B, SH3BP1, SP100, THEMIS2, USP6, CACNA2D1, CHRNB2, TDRD7, DDX60, ITGA4, CLEC2D, PLEKHA4, SUMO2, IKZF5, OASL, NCAPG2, ALOX5AP, IFI30, IGFBP5, NOD2, UBN2, GPHRB, MMP13, GMPR, TENT5A, TLE4, ISG15, TIGD4, BTC, KCNMB1, UBE2L6, PML, HELZ2, N4BP1, OAS2, BTN3A1, XAF1, ACTA2, TYW5, TSHR, ANGPTL1, RBM41, HECTD4, CDKN2D, CXCL16, GBP2, LSMEM1, RICTOR, MUC4, NKAIN1, TFCP2L1, UCHL1, SYNPO2, RAP2A, ONECUT2, IFI35, TAP1, PXT1, TTLL6, SHISA5, COL16A1, FBXO6, PCDH17, OGN, EGFR, CAPNS2, NPAS3, ZBTB42, SCUBE3, SLCO5A1, CBLN3, AIM2, AHRR, GRIK4, TMEM161A, APOL3, ZFP28, ELAVL3, CPM, NBPF20, CNP, IDO1, SLC8A1, TLR3, CHRM2, PCBP1, DHX58, SYT15, MYO15B, TTF1, ARHGEF26, ABLIM3, C1R, SPSB1, TAGAP, PLEKHH2, SETBP1, RP2, ZNF527, CD38, DNAAF9, GDNF, WARS1, ANK1, KCNK13, TRIM14, DLX2, GK

Column: JCMM-24-4981-s002.docx-0-Genes
Caption: The siRNAs targeting specific genes were designed and synthesized by Guangzhou RiboBio (Table **S1**)  Table S1  Click here for additional data file
Genes (8): GAPDH, IGF2BP3, IGF2BP2, WTAP, IGF2BP1, CTNNB1, WT1, DSP
